Paper: PMC11876587
Gene lists read by software from the paper's tables and supplementary files (Rummagene). Names were converted to human gene symbols, whatever the organism studied; row order is not kept.

Column: 41416_2025_2939_MOESM1_ESM.docx-0-Gene_Symbol
Genes (8): MBD2, MECP2, NANOG, SIN3A, STAT3, TAF1, TFCP2, USF2

Column: 41416_2025_2939_MOESM1_ESM.docx-1-Gene_Symbol
Genes (6): CHD2, ELF1, MECP2, NR3C1, POU2F2, SIN3A

Column: 41416_2025_2939_MOESM1_ESM.docx-2-Gene_Symbol
Genes (15): AR, CHD2, ETS1, IKZF2, MYB, MYBL2, NFE2, NR3C1, PGR, STAT1, STAT3, STAT5A, STAT6, ZNF143, ZNF263
